Paper: PMC11332857
Gene lists read by software from the paper's tables and supplementary files (Rummagene). Names were converted to human gene symbols, whatever the organism studied; row order is not kept.

Column: main.nxml-Table_1-Target_s
Genes (6): ARG1 CCR8 CD40 CSF1R LILRB2 MARCO
